Gene lists read by software from the paper's tables and supplementary files (Rummagene). Names were converted to human gene symbols, whatever the organism studied; row order is not kept.

Genes (11): CXCR2, EGFR, ERBB2, GPX1, GSR, KDR, MAPK14, NR1H4, PPARG, SOD1, TYMS
Column: 41598_2025_Article_97523.nxml-Table_1-Gene

Genes (17): ACHE, CAT, CFTR, CXCR2, EGFR, ERBB2, GPX1, GSR, KDR, MAPK14, NR1H4, OPRM1, PPARG, PTGS2, SMPD1, SOD1, TYMS
Column: 41598_2025_Article_97523.nxml-Table_4-Targets

Paper: PMC12012079
